Paper: PMC7616067
Source: Rummagene, which extracts columns of genes from supplementary tables. Genes are given as human symbols even where the study used another organism, and not in the table's order.

Column: EMS192721-supplement-Supplementary_Material.pdf-0-Unique
Genes (9): BAG6, ACKR2, GPANK1, MAB21L3, DIO2, MSH5, C6orf47, CLIC1, PRB3

Column: EMS192721-supplement-Supplementary_Material.pdf-1-D2
Genes (8): PRB3, MSH5, C6orf47, ACKR2, GPANK1, BAG6, MAB21L3, CLIC1
